Paper: PMC4949338
Source: Rummagene, which extracts columns of genes from supplementary tables. Genes are given as human symbols even where the study used another organism, and not in the table's order.

Column: MI2016-3687420.nxml--Gene_abbreviation
Caption: The list of assays and amplicon sizes of the investigated genes is given in **Table 1**  List of TaqMan probes and amplicon sizes of investigated genesETS1FOXP3HIF1AHPRT1PRDM1/BLIMP1RPLP0TBX21TPB
Genes (6): HIF1A, HPRT1, ETS1, FOXP3, RPLP0, TBX21
